Paper: PMC12032252
Gene lists read by software from the paper's tables and supplementary files (Rummagene). Names were converted to human gene symbols, whatever the organism studied; row order is not kept.

Column: 41698_2025_915_MOESM1_ESM.pdf-9-ABI1
Genes (28): ABL1 ABR ACTN4 AKAP13 ALMS1 ALS2 APC ARAP3 ARF6 ARFGEF1 ARFIP2 ARHGAP27 ARHGAP29 ARHGAP4 ARHGAP5 ARHGEF11 ARHGEF12 ARHGEF2 ARHGEF3 ARL8A ATG4B BCL2L11 BCR CAPZB CCDC88A CD2AP CDC27 CEP131

Column: 41698_2025_915_MOESM1_ESM.pdf-9-CDC42
Genes (34): ANLN ARHGAP10 ARHGDIA ARHGEF7 AURKA BCAR1 BIN1 BIRC5 BRCA2 BUB1 CCNB2 CDC42BPA CDC42EP1 CDC42EP2 CDC42EP4 CDK5RAP2 CENPF CEP192 CEP250 CEP57 CKAP5 CLASP1 CLIP1 CLIP2 CNTROB CSNK1D CTTN DLG1 DOCK4 DYNC1H1 DYNLL2 EZR FARP1 FGD4

Column: 41698_2025_915_MOESM1_ESM.pdf-9-FLNA
Genes (19): CDK1 CPAP DLGAP5 FGD6 FLNB FSCN1 GEMIN4 HOOK3 ITSN1 KATNB1 KIF3C KIF5B KIFAP3 LLGL1 LRPPRC MAP1S MID1 MID1IP1 MYH9

Column: 41698_2025_915_MOESM1_ESM.pdf-9-MYO9B
Genes (28): CEP72 CNTRL CYTH2 DOCK2 DST ECT2 EPB41 EPB41L2 GSN KIF11 KIF15 KIF20B KIF22 KIF23 KIF2C KIF4A KNTC1 NCK1 NCK2 NET1 NIN NUMA1 PLEKHG2 RAB3GAP1 RALBP1 RASA2 RASAL2 RHOF

Column: 41698_2025_915_MOESM1_ESM.pdf-9-RICTOR
Genes (28): CENPE ESPL1 FBXO5 HDAC6 KATNA1 KIF1B KIF3B KLC1 KPTN LATS1 MAP3K11 MAPRE1 MARCKS MYO1E NDC80 PIF1 PLK1 RACGAP1 ROCK1 SAC3D1 SHROOM2 SMC3 SORBS2 TIAM1 TUBGCP2 VCL WASF1 WASL

Column: 41698_2025_915_MOESM1_ESM.pdf-9-Unnamed_0
Genes (18): LMNB1 NEDD9 NOTCH2 OPHN1 PAFAH1B1 PCGF5 PCM1 PCNT PDLIM5 PKD2 PPP4R2 PRC1 PXN RANBP9 RAPGEF5 RAPGEF6 RHOT2 TTK

Column: 41698_2025_915_MOESM1_ESM.pdf-9-Unnamed_1
Genes (23): INCENP MARK4 MYH10 NEK2 NUSAP1 PALLD PREX1 SASS6 SEPTIN9 SPTAN1 STAU1 STK38L SUN2 SYNPO TAOK2 TBCD TLK1 TSC1 TUBD1 TUBGCP3 TUBGCP5 TUBGCP6 YWHAE

Column: 41698_2025_915_MOESM1_ESM.pdf-9-Unnamed_2
Genes (8): NF1 RABGAP1 RASA1 RFC1 SMC4 SPTBN1 TOP2A TPX2

Column: 41698_2025_915_MOESM1_ESM.pdf-9-Unnamed_3
Genes (8): SHROOM1 SMC1A SOS1 SSH2 TRIO TUBA4A UXT WASF2
